Paper: PMC11088022
Gene lists read by software from the paper's tables and supplementary files (Rummagene). Names were converted to human gene symbols, whatever the organism studied; row order is not kept.

Column: 12933_2024_2207_MOESM1_ESM.docx-1-Gene
Genes (5): G6PC2, ADCY5, GCK, DGKB, TCF7L2
